Source: Rummagene, which extracts columns of genes from supplementary tables. Genes are given as human symbols even where the study used another organism, and not in the table's order.

Genes (12): KIR2DL1, KIR3DL1, HLA-DPA1, KIR3DL2, KIR2DL3, KIR3DL3, HLA-DRA, KIR2DL4, HLA-DQB1, HLA-DPB1, KIR2DS4, CCR7
Column: JCLA-36-e24662.pdf-8-Unnamed_0

Genes (44): IL17A, CCR8, KIR3DL3, GATA3, CD86, CD19, CD2, GZMK, STAT5B, SELL, MYADM, CD3E, CCR7, IL13, STAT1, FGFBP2, FCGR3A, CD69, CD8B, KIR2DS4, STAT6, DUSP4, LAG3, CD3D, KIR3DL2, CD79A, CXCR6, KIR2DL1, STAT4, LAYN, BCL6, KIR3DL1, CXCL13, CD8A, GZMA, HAVCR2, KIR2DL3, STAT5A, STAT3, CX3CR1, IL7R, FOXP3, KIR2DL4, IL21
Column: JCLA-36-e24662.nxml--Gene_markers
Caption: To further explore the relationship between GRAP**2**  Correlation analysis between GRAP2 expression and immune markers using TIMERpCD3DCD3ECD2CD8ACD8BT‐bet (TBX21)STAT4STAT1IFN‐γ (IFNG)TFN‐α (TFN)GATA3STAT6STAT5AIL13BCL6IL21STAT3IL17AFOXP3CCR8STAT5BTGFβ (TGFB1)CX3CR1FGFBP2FCGR3ADUSP4GZMKGZMACD69CXCR6MYADMCCR7SELLIL7RHAVCR2LAG3CXCL13LAYNCD19CD79ACD86CD115 (CSF1R)CD66b (CEACAM8)CD11b (ITGAM)KIR2DL1KIR2DL3KIR2DL4KIR3DL1KIR3DL2KIR3DL3KIR2DS4HLA‐DPB1HLA‐DQB1HLA‐DRAHLA‐DPA1BDCA‐1 (CD1C)BDCA‐4 (NRP1)CD11c (ITGAX)

Paper: PMC9701895
